Paper: PMC8684752
Source: Rummagene, which extracts columns of genes from supplementary tables. Genes are given as human symbols even where the study used another organism, and not in the table's order.

Column: mbc-32-ar3-s001.xlsx-2_fold_up-Supplementary_Table_S1_Genes_found_to_have_greater_than_2-fold_increase_after_Las1L_knockdown_in_HCT116_cells
Caption: Click here for additional data file
Genes (128): ACTA2 ADGRF1 ADPRHL1 AHNAK2 AKIRIN1 ALDH3B1 ALDH5A1 ANGPTL4 ANKRD29 ANKRD46 APOBEC3B ARHGDIB ASS1 ATXN1 BAX BCKDHB BFSP1 BTG2 BTRC CACNB3 CCDC102A CCNG2 CD24 CDKN1A CEMIP CFLAR CHMP1B CHST6 CIAO2A CKMT1A CPT1A CPT1C CRABP2 CRISPLD2 CSTF1 CTDSP2 DDX60L DGKA DHRS2 DMKN DNAJC8 ELF3 EPN3 FABP6 FCGBP GARIN5A GSTT2 GSTT2B HDAC8 HYAL1 IFI35 IFI6 IFIT2 IGSF9 INPP4B IQCN JUP KATNAL1 KRT7 KRT80 LCN2 LCOR LFNG LOXL4 MACROH2A1 MAMDC2 MAP1LC3B MATCAP2 MEF2C MMP11 MR1 MT1F MTMR11 MXD4 MYL2 MYO1D NDRG4 NIBAN1 NIPAL3 OSBPL11 OVOL2 PCMTD1 PEX5 PHLDA3 PLA2G10 PLA2G7 PLEKHB1 PLEKHG1 PROM2 PRPH PSTPIP2 PTH2 RAB26 RAB3IP RBCK1 RBMS1 RCOR2 RFX5 RINL RPL28 S100A3 SESN2 SHROOM3 SLC1A3 SLC43A2 SMPDL3B SMURF1 SPACA6 SPG21 SRGAP3 SUN3 SUSD2 TACSTD2 TFAP2C TJP3 TLCD1 TMEM125 TMEM44 TMEM45A TP53I3 TRIM6 UBE2L6 USE1 USP36 WIPI1 ZMAT3 ZNF185 ZNF467

Column: mbc-32-ar3-s001.xlsx-2_fold_down-Supplementary_Table_S1_Genes_found_to_have_greater_than_2-fold_decrease_after_Las1L_knockdown_in_HCT116_cells
Caption: Click here for additional data file
Genes (107): AASDHPPT ABHD10 ACOT7 ACSL3 ADH5 AHNAK ALDH3A2 ANTXR2 AP3M1 ARID2 BARD1 CALD1 CCNE2 CCP110 CCT5 CDC25A CLDND1 CNOT6 CORO1C COX6A1 CPSF6 DCAF12 DCAF7 DDIT4L DNMT3B DONSON DUSP6 E2F2 EGR1 ENTREP3 ERLIN1 ETV4 EXO1 FCAR GCLM GCNT3 GMPR2 GNPDA1 GPAM HAUS7 HIF1AN HS3ST1 IER5L ING3 JADE3 JPH1 KTN1 LAS1L LEPR LLPH MAMLD1 MAPK1 MCM10 MKNK2 MSI2 MTBP MXI1 NDRG1 NDUFA7 NETO2 NIPSNAP2 NRAS NT5E NUDCD1 PDLIM7 PEMT PKMYT1 PPAT PRKRA PSMB5 RAB40B RAI14 RFC3 RNASE4 SAR1B SCD5 SDHD SELENOT SH3BP1 SHLD2 SLC35A4 SLC39A3 SON SPRED1 SPRY4 SRPRB ST3GAL6 STX3 TBC1D20 TGFBRAP1 THAP10 TMEM200A TMTC3 TNFRSF6B TPK1 TPM4 TRIOBP TSPAN13 TTF2 VAMP7 VCL VGF WARS1 WDR76 ZCCHC9 ZNF580 ZXDC

Column: mbc-32-ar3-s001.xlsx-P_0_01_all_genes-Supplementary_Table_S1_All_genes_found_to_have_increase_or_decrease_with_P_0_01_after_Las1L_knockdown_in_HCT116_cells
Caption: Click here for additional data file
Genes (2251): AARSD1 AASDHPPT AATF ABCB10 ABCC4 ABCF1 ABCF2 ABHD10 ABHD12 ABHD14B ABHD6 ACAA2 ACAD11 ACADM ACBD3 ACD ACIN1 ACLY ACO1 ACOT11 ACOT13 ACOT7 ACOX2 ACSL3 ACSL4 ACTA2 ACTL6A ACTR2 ACVR1 ACY1 ADAM10 ADAM17 ADAP1 ADAP2 ADAR ADARB1 ADD3 ADGRF1 ADGRG1 ADH5 ADNP ADNP2 ADORA2B ADPRHL1 ADRM1 AEN AFG2B AFMID AGPAT5 AGTRAP AHNAK AHNAK2 AIFM1 AK1 AK2 AK3 AKAP12 AKIRIN1 AKR1A1 ALCAM ALDH18A1 ALDH1A3 ALDH3A2 ALDH3B1 ALDH4A1 ALDH5A1 ALDH7A1 ALDH9A1 ALDOC ALG13 ALG6 ALKBH5 ALS2 ALYREF AMZ2 ANAPC10 ANAPC4 ANAPC5 ANG ANGEL2 ANGPTL4 ANKDD1A ANKFY1 ANKRA2 ANKRD17 ANKRD29 ANKRD39 ANKRD46 ANO1 ANP32B ANTXR1 ANTXR2 ANXA1 ANXA2 ANXA7 AP1G1 AP1G2 AP1S1 AP1S2 AP3B1 AP3M1 AP3M2 AP4B1 AP4E1 AP5M1 APEH APEX1 APH1A API5 APIP APOBEC3B APOBEC3F APOO APPL2 APRT APTX AQP12B AQR ARAP3 ARF4 ARFIP1 ARGLU1 ARHGAP1 ARHGAP17 ARHGAP23 ARHGAP33 ARHGDIB ARHGEF10 ARHGEF19 ARHGEF3 ARID1A ARID2 ARID3A ARID5B ARIH1 ARK2C ARL1 ARL16 ARL4A ARL5A ARL5B ARMC7 ARMCX6 ARPC1B ARPC2 ARPC3 ARPC4 ARPP19 ASB1 ASB3 ASCC2 ASF1A ASH2L ASNS ASPH ASPM ASS1 ASXL2 ATAD1 ATAD2 ATAD3A ATF3 ATF4 ATF5 ATG5 ATL3 ATOX1 ATP1B1 ATP2A2 ATP2B4 ATP2C1 ATP5F1B ATP5F1D ATP5IF1 ATP5MG ATP5MK ATP6AP1 ATP6V0E1 ATP6V1A ATP6V1E1 ATP9A ATRIP ATXN1 ATXN3 AXL B2M B3GALNT1 B3GALT6 BAD BANP BARD1 BAX BCAS4 BCCIP BCDIN3D BCKDHB BCKDK BCL2L2 BCL7B BCL7C BCLAF1 BDNF BEX2 BFAR BFSP1 BHLHE40 BICRAL BIK BLM BLMH BLOC1S1 BLOC1S5 BLVRA BMI1 BMP4 BMPR1A BNIP3 BOLA2 BRD9 BRF2 BRIX1 BRPF1 BSCL2 BTBD10 BTBD3 BTG2 BTRC BUB1 BUB3 BZW2 C2CD2 CA2 CACNB3 CALB2 CALD1 CALM3 CALR CAMSAP2 CAMTA1 CAND1 CANT1 CANX CAP1 CAP2 CAPNS1 CAPRIN1 CARM1 CASC3 CASP2 CASP3 CASP4 CAV1 CAV2 CBR4 CBX2 CBX3 CBX4 CBY1 CCAR2 CCDC102A CCDC112 CCDC117 CCDC124 CCDC24 CCDC25 CCDC47 CCDC51 CCDC90B CCDC97 CCN1 CCNA2 CCNC CCND1 CCNE1 CCNE2 CCNF CCNG2 CCP110 CCT5 CCT6A CD151 CD24 CD46 CD47 CD58 CD9 CDAN1 CDC20 CDC23 CDC25A CDC25B CDC26 CDC40 CDC42BPA CDC42SE2 CDC45 CDC5L CDCA5 CDCA7 CDCP1 CDH1 CDH3 CDK10 CDK19 CDK2 CDK5RAP3 CDK6 CDK7 CDKN1A CDR2L CDT1 CDYL CEBPD CEBPZ CEMIP CENPA CENPF CENPK CENPM CENPN CENPQ CEP104 CEP135 CEP192 CEP83 CERK CERS2 CES2 CFD CFLAR CGGBP1 CGN CHAF1A CHAF1B CHAMP1 CHCHD4 CHCHD6 CHD7 CHEK1 CHMP1B CHMP2A CHMP4A CHMP5 CHPF CHST15 CHST6 CHSY1 CIAO2A CINP CIPC CITED2 CKAP4 CKAP5 CKB CKLF CKMT1A CKS2 CLCC1 CLDN23 CLDN7 CLDND1 CLEC16A CLIC4 CLK1 CLK3 CLNS1A CLPP CLPTM1L CLTB CMBL CMC1 CMTM3 CMTM7 CMTM8 CNIH1 CNIH4 CNNM3 CNOT1 CNOT6 CNOT9 COA3 COA4 COASY COBL COIL COL4A5 COLGALT1 COMMD1 COMMD10 COMMD3 COMMD6 COMMD7 COMT COPG1 COPG2 COPS3 COPS7A COPS8 COQ10B COQ5 COQ8A CORO1B CORO1C CORO2A COX15 COX17 COX20 COX6A1 COX7B CPA4 CPAP CPE CPNE8 CPOX CPS1 CPSF3 CPSF6 CPT1A CPT1C CPVL CRABP2 CRADD CRIP1 CRISPLD2 CRKL CRYZ CS CSAD CSDE1 CSE1L CSNK1E CSPP1 CSRNP1 CSRP2 CST3 CST6 CSTB CSTF1 CSTF3 CTBP2 CTCF CTCFL CTDSP2 CTDSPL2 CTPS1 CTPS2 CTSC CTSH CTTN CUEDC1 CUEDC2 CUL2 CUL5 CUTC CWC25 CWF19L1 CXCL16 CXXC1 CXXC5 CYB561 CYB561D1 CYB561D2 CYB5B CYB5D1 CYBA CYBRD1 CYC1 CYFIP2 CYP24A1 CYP27B1 CYP2S1 CYRIB DAP DAPP1 DARS1 DAZAP2 DBI DBNL DCAF12 DCAF16 DCAF6 DCAF7 DCAKD DCBLD2 DCLRE1A DCP2 DCTD DCTN1 DCTN2 DCXR DDA1 DDIT4 DDIT4L DDR1 DDRGK1 DDT DDX1 DDX10 DDX19A DDX19B DDX31 DDX39A DDX41 DDX42 DDX46 DDX55 DDX60L DECR1 DEDD2 DEGS1 DENND1A DENND2D DENND5B DENR DEPDC1B DERA DESI2 DEXI DFFA DFFB DGKA DGKQ DHCR24 DHRS2 DHRS3 DHRS4 DHX15 DHX33 DHX37 DHX40 DIAPH1 DIPK1B DKK1 DMKN DNAAF5 DNAJB6 DNAJB9 DNAJC10 DNAJC12 DNAJC22 DNAJC25 DNAJC8 DNAJC9 DNAL4 DNMT1 DNMT3B DNTTIP1 DONSON DPH2 DPH3 DPH5 DPP3 DPY19L1 DPYSL2 DPYSL4 DR1 DSCC1 DSTN DTD1 DUS2 DUSP12 DUSP14 DUSP23 DUSP6 DUT DYNLRB1 DYNLT1 DYNLT2B DYRK2 DYRK4 E2F2 E2F3 E2F4 E2F6 EBAG9 EBNA1BP2 ECH1 ECHDC2 ECI2 ECT2 EEF1A2 EEF1B2 EFHD2 EFNA1 EFNB2 EFR3A EGR1 EHD4 EI24 EIF2AK1 EIF2AK2 EIF2S1 EIF3D EIF3E EIF4A1 EIF4E2 EIF4E3 EIF4EBP1 EIF4G2 EIF4G3 EIF5B ELAVL1 ELF1 ELF2 ELF3 ELF4 ELFN2 ELK1 ELOB ELP2 ELP3 EMC6 EMC8 EMC9 EML2 EML3 ENO1 ENSA ENTREP3 EPDR1 EPN3 EPRS1 ERAL1 ERAP2 ERBB2 ERCC2 ERI1 ERI2 ERLIN1 ERLIN2 ERO1A ERP29 ESPL1 ETV4 EWSR1 EXO1 EXOC2 EXOC7 EXOSC1 EXOSC8 EXOSC9 EZR F3 FABP5 FABP6 FADD FADS1 FAF2 FAHD1 FAIM FAM110A FAM117B FAM120AOS FAM120B FAM13A FAM171A1 FAM32A FAM3C FAM91A1 FANCE FANCL FARP1 FASTKD2 FASTKD4 FASTKD5 FAT1 FBLN1 FBXL12 FBXO11 FBXO2 FBXO22 FBXO33 FBXO5 FBXO6 FBXW7 FCAR FCGBP FDFT1 FDX2 FEM1A FEN1 FERMT1 FGF9 FGFR3 FH FHIP2A FHOD1 FJX1 FKBP11 FLNC FLOT1 FNBP1L FNDC3A FNDC3B FNTA FNTB FOSL1 FOXD1 FOXK1 FOXM1 FRAT2 FRMD6 FRMD8 FRS3 FSCN1 FSD1 FTL FUS FYCO1 G3BP1 G3BP2 G6PD GAD1 GADD45A GALE GALNT11 GALT GAMT GAR1 GARIN5A GART GATB GCLM GCNT3 GCSH GDF15 GDI2 GET1 GFM1 GGA1 GGH GINS2 GINS3 GJB2 GLA GLIPR2 GLOD4 GLRX3 GLS GMFB GMPR2 GMPS GNA13 GNG10 GNL2 GNPAT GNPDA1 GOLGA3 GOLM1 GOLM2 GOLT1A GORASP2 GOSR2 GPAM GPC2 GPN2 GPR3 GPRC5C GPSM1 GPX1 GPX8 GRAMD1A GRINA GRK5 GRN GRPEL2 GRSF1 GRWD1 GSDME GSE1 GSTO1 GSTP1 GSTT2 GSTT2B GSTZ1 GTF2B GTF2H3 GTF2H5 GTF3C1 GTF3C2 GTF3C3 GTF3C5 GTPBP4 GTPBP8 GTSE1 GUF1 GUK1 GUSB GYG1 H1-0 H2AJ H2AZ1 H2BC12 H2BC5 H3-3A H3-3B H4C3 HABP4 HACD1 HACD3 HADH HADHB HAGH HARS2 HAT1 HAUS7 HAUS8 HBE1 HBG2 HCFC1R1 HDAC8 HDDC3 HERC5 HERPUD1 HES2 HES6 HFE HIF1AN HIRIP3 HJURP HLA-A HLA-E HLA-F HMGA1 HMGB2 HMGCR HMGN4 HMGXB4 HMMR HNRNPA0 HNRNPA1 HNRNPA2B1 HNRNPAB HNRNPD HNRNPDL HNRNPH3 HNRNPR HOMER3 HOOK1 HOOK2 HOXB5 HOXB7 HOXC6 HPRT1 HPS6 HS3ST1 HSCB HSPA8 HSPB1 HSPBP1 HSPD1 HSPE1 HTATIP2 HYAL1 HYLS1 IAH1 ICA1 ICMT ID2 IDH1 IDS IER3 IER5 IER5L IFI27L2 IFI30 IFI35 IFI6 IFIT2 IFITM3 IFNAR1 IFNGR1 IFT74 IGF2BP3 IGFBP6 IGSF3 IGSF9 IL10RB IL18 IL27RA ILF3 ILK ILKAP IMMP2L IMPA1 IMPDH1 ING2 ING3 INPP4B INPPL1 INTS2 IQCC IQCK IQCN IRF1 ISCA1 ISCA2 ISCU ISG15 ISG20 ISOC1 ISY1 ISYNA1 ITGAV ITGB1 ITGB4 ITGB5 ITM2C ITPA ITPKA ITPRIP ITSN1 JADE3 JARID2 JMJD8 JOSD1 JPH1 JUND JUP KANK1 KANSL3 KATNA1 KATNAL1 KATNB1 KBTBD11 KCTD14 KCTD5 KCTD6 KCTD9 KDELR3 KDM2B KDM6A KHDC4 KHDRBS1 KIF11 KIF14 KIF15 KIF18A KIF1B KIF20B KIF21A KIF22 KIF3B KIF5C KIFC1 KISS1R KLF11 KLF4 KLHDC2 KLHDC3 KLHDC4 KLHL5 KLK6 KLK7 KMT5A KRAS KRR1 KRT18 KRT7 KRT80 KTN1 L2HGDH L3MBTL3 LACTB LACTB2 LAMB3 LAMP2 LAMTOR2 LANCL1 LARP1 LARP4 LARP4B LARP6 LAS1L LCLAT1 LCN2 LCOR LDAF1 LEMD3 LEPR LFNG LGALS3BP LIME1 LIMS1 LITAF LLPH LMBR1 LMBRD1 LMNB1 LMTK3 LONP1 LOXL4 LPAR2 LPAR5 LRP11 LRRC26 LRRC41 LSG1 LSM7 LTV1 LUZP1 LYN LYPLA2 LYPLAL1 LYRM1 LYRM2 LYRM7 LYSMD2 LZIC LZTS2 MACROH2A1 MAD2L1BP MAD2L2 MAFG MAGEB2 MAK16 MALT1 MAMDC2 MAMLD1 MAN2B2 MANBA MAP1LC3B MAP2K4 MAP3K1 MAP4K2 MAP4K5 MAP6D1 MAPK1 MAPK9 MAPKAPK3 MARCKS MARVELD3 MASTL MAT2B MATCAP2 MBNL1 MBNL2 MBTPS1 MCL1 MCM10 MCM2 MCM3 MCM4 MCM6 MCM7 MCOLN2 MCRS1 MDK ME1 MED16 MED19 MED20 MED24 MED28 MED31 MED4 MED7 MED9 MEF2C MELK MEPCE MESP1 METAP2 METTL27 MFGE8 MFSD6 MGMT MGST3 MID1IP1 MIDN MIEF1 MIF MIS12 MITD1 MIX23 MKKS MKLN1 MKNK2 MKRN1 MKX MLXIPL MMGT1 MMP11 MMS19 MMUT MND1 MNS1 MOAP1 MOB4 MOV10 MPHOSPH10 MPP1 MPRIP MPZL1 MPZL2 MR1 MRFAP1L1 MRPL10 MRPL11 MRPL12 MRPL15 MRPL18 MRPL2 MRPL22 MRPL3 MRPL35 MRPL43 MRPL45 MRPL55 MRPL57 MRPS18C MRPS26 MRPS27 MRPS28 MRPS34 MRPS6 MSANTD4 MSH6 MSI2 MSLN MSMO1 MSN MSRA MSRB2 MSX1 MT1A MT1E MT1F MT1X MTAP MTBP MTCP1 MTFP1 MTHFD2 MTHFS MTIF3 MTMR11 MTMR2 MTMR9 MTRF1L MTRR MTUS1 MTX1 MTX2 MUL1 MUTYH MVP MXD4 MXI1 MXRA7 MYADM MYEOV MYH9 MYL2 MYLIP MYNN MYO1B MYO1C MYO1D MYO5A MYO5C MYO6 MYOF MYOM2 NAA10 NAA15 NAB1 NABP1 NACC2 NADSYN1 NAMPT NAP1L1 NAPB NASP NAT10 NAXE NBL1 NBN NCAPG2 NCBP1 NCKAP1 NCOA3 NCOA5 NCSTN NDC1 NDEL1 NDRG1 NDRG4 NDUFA10 NDUFA3 NDUFA6 NDUFA7 NDUFA8 NDUFAF3 NDUFB3 NDUFB5 NDUFS3 NDUFV2 NECAP2 NECTIN3 NEIL2 NEK6 NELFCD NET1 NETO2 NFE2L2 NFE2L3 NFKBIA NFX1 NGDN NGRN NHLRC2 NIBAN1 NIF3L1 NIFK NIN NINJ1 NIPA2 NIPAL3 NIPSNAP1 NIPSNAP2 NIT2 NKIRAS1 NLRX1 NME1-NME2 NME2 NMRAL1 NMT1 NOC2L NOC3L NOCT NOL11 NOL3 NOL6 NOL7 NOL8 NOLC1 NOP14 NOP16 NOP2 NOP53 NOP56 NOP58 NOXO1 NPEPL1 NPM3 NQO1 NR2C2AP NR2F2 NR2F6 NR4A2 NRAS NSF NSFL1C NSMCE1 NSMF NT5C3A NT5C3B NT5DC2 NT5E NTAQ1 NTSR1 NUB1 NUDCD1 NUDT14 NUDT21 NUDT3 NUDT7 NUF2 NUP107 NUP160 NUP210 NUP62 NUP93 NUSAP1 NXT1 OAT OBI1 OCIAD2 ODF2 OIP5 OMA1 OPLAH OR51B4 ORC3 ORC5 ORC6 OSBP OSBPL11 OSBPL3 OSBPL7 OSBPL8 OSBPL9 OTUD6B OTULIN OVOL2 OXA1L P4HA1 P4HA2 P4HB P4HTM PA2G4 PAAF1 PABIR2 PABPC1L PACC1 PAFAH1B1 PAICS PALD1 PALLD PALM PALS1 PAM PAM16 PANX2 PAPOLA PAPSS2 PAQR4 PARL PARP1 PARP12 PARP9 PBX3 PCBD1 PCCB PCF11 PCGF6 PCMT1 PCMTD1 PCNA PCTP PDCD2L PDCD4 PDE4B PDE4C PDGFA PDGFRL PDLIM1 PDLIM7 PDSS2 PDXP PEDS1 PELO PEMT PEPD PERP PEX11B PEX16 PEX19 PEX5 PFAS PFDN6 PFKFB4 PFKM PGAM1 PGAM4 PGK1 PGM1 PGP PHC2 PHF19 PHF21A PHKA1 PHLDA1 PHLDA3 PHLDB1 PHLDB2 PHPT1 PI4K2B PI4KB PIGA PIGC PIGP PIGY PIK3R1 PIK3R2 PIK3R4 PIM2 PIP4K2A PIR PITPNM1 PITX1 PKIB PKM PKMYT1 PKNOX1 PLA2G10 PLA2G7 PLAGL2 PLAUR PLD3 PLD6 PLEKHA1 PLEKHB1 PLEKHG1 PLEKHH3 PLIN3 PLK4 PLOD2 PLPP2 PLS1 PLS3 PLSCR3 PMAIP1 PNKP PNPO PNPT1 POC1B POGK POLA1 POLA2 POLB POLD2 POLDIP3 POLE2 POLE3 POLE4 POLQ POLR1D POLR1H POLR3GL POLR3H POMP POMT2 PON2 PPAT PPCS PPFIBP1 PPHLN1 PPIC PPIE PPL PPM1D PPM1F PPM1H PPP1CB PPP1R11 PPP1R13L PPP1R16A PPP1R2 PPP2CA PPP2CB PPP2R1A PPP2R2A PPP2R2C PPP2R5E PPP6R3 PPT1 PQBP1 PRAG1 PRC1 PRDX2 PRDX3 PRDX6 PRKAA1 PRKAG2 PRKCA PRKCSH PRKRA PRMT2 PROCR PROM2 PRPF38B PRPF4 PRPF40A PRPH PRPS2 PRR3 PRRC1 PRRC2C PRRG2 PRSS8 PSENEN PSMA1 PSMA4 PSMA5 PSMB10 PSMB5 PSMB6 PSMB7 PSMC1 PSMC2 PSMC3IP PSMC4 PSMD1 PSMD12 PSMD14 PSMD2 PSMD5 PSMD8 PSME1 PSME2 PSME3 PSMG4 PSRC1 PSTPIP2 PTBP1 PTBP3 PTEN PTGES PTGR3 PTH2 PTMS PTP4A1 PTPN1 PTPN3 PTPRE PTPRF PTPRK PTRH2 PTTG1IP PUM1 PURB PUS7 PXN PYCR1 QDPR QRICH1 QTRT2 R3HCC1 RAB11FIP2 RAB11FIP3 RAB12 RAB17 RAB22A RAB26 RAB31 RAB3IL1 RAB3IP RAB40B RAB5C RAB8A RAB9A RABGAP1 RABL2B RAC1 RAC3 RAD51AP1 RAD54L RAI14 RALB RALGAPA1 RALY RANGAP1 RAP1GDS1 RAPGEF1 RAVER2 RBBP7 RBBP8 RBBP9 RBCK1 RBFOX2 RBL2 RBM10 RBM14 RBM17 RBM23 RBM25 RBM28 RBM33 RBM4 RBMS1 RBMX RBP1 RBSN RCAN1 RCC2 RCE1 RCN1 RCOR2 RDH10 RDH13 RDX RECQL4 REEP6 RELL1 REPIN1 RER1 RFC1 RFC3 RFC4 RFX5 RGS2 RHBDD1 RHBDF1 RHBDF2 RHOB RHOBTB3 RHOC RHOD RHOG RHOU RHPN2 RIC8B RIF1 RILPL1 RILPL2 RINL RIOK1 RIPK2 RMI1 RMND5B RNASE4 RNASET2 RNF103 RNF115 RNF121 RNF14 RNF141 RNF144A RNF34 RNF38 RNF44 RNGTT RNPS1 RP9 RPA2 RPA3 RPAIN RPAP3 RPF2 RPL13A RPL14 RPL21 RPL28 RPL30 RPL34 RPL35 RPL36 RPL9 RPN1 RPN2 RPRD1A RPS18 RPS2 RPS21 RPS23 RPS25 RPS27 RPS27L RPS4X RPS5 RPS6 RPS6KA4 RPS7 RPUSD1 RPUSD3 RRAGA RRAGB RRAS RRAS2 RRM1 RSL24D1 RSPRY1 RSRC2 RTL8A RTL8B RTL8C RTN4 RTN4R RUNX3 RWDD2A RYBP RYK S100A11 S100A13 S100A3 S100A4 SAAL1 SAC3D1 SACK1H SAR1A SAR1B SAT1 SAT2 SBK1 SCAF4 SCAMP3 SCAND1 SCARB2 SCD5 SCG2 SCNN1A SCO2 SCYL2 SDAD1 SDC1 SDC4 SDHA SDHD SDSL SEC22C SEC23B SECISBP2 SEH1L SELENON SELENOT SEMA4B SENP5 SERF1B SERPINB1 SERPINB5 SERPINB6 SERPINE2 SERTAD1 SERTAD2 SESN2 SET SETD3 SEZ6L2 SF3A1 SF3A2 SF3A3 SF3B1 SF3B2 SF3B6 SFN SGO2 SGPL1 SGSH SGSM2 SGTA SH3BGRL SH3BP1 SH3D19 SH3GLB1 SH3PXD2A SHISA5 SHLD2 SHMT1 SHMT2 SHPK SHQ1 SHROOM3 SHTN1 SIAH1 SIN3A SIPA1L2 SIRPA SIRT5 SKA1 SKAP1 SKAP2 SKIC2 SKP2 SLBP SLC12A2 SLC16A14 SLC16A5 SLC1A3 SLC20A1 SLC25A10 SLC25A22 SLC25A28 SLC25A39 SLC25A42 SLC25A43 SLC25A44 SLC25A6 SLC27A3 SLC29A4 SLC2A1 SLC2A4RG SLC2A6 SLC30A1 SLC30A3 SLC30A5 SLC35A4 SLC35B2 SLC35E1 SLC35F2 SLC37A1 SLC38A1 SLC39A3 SLC3A2 SLC41A3 SLC43A2 SLC44A2 SLC4A7 SLC50A1 SLC5A6 SLC66A3 SLC7A1 SLC9D1 SLF1 SLK SMAD4 SMAP2 SMARCA4 SMARCD3 SMC2 SMC3 SMC4 SMG5 SMPDL3B SMS SMUG1 SMURF1 SNAPC3 SNRNP27 SNRPA1 SNRPB2 SNRPD1 SNRPD2 SNRPG SNU13 SNX10 SNX14 SNX17 SNX2 SNX3 SNX30 SOCS2 SOD2 SON SORT1 SOX13 SOX9 SP2 SP3 SPACA6 SPATA7 SPATS2 SPATS2L SPDL1 SPG21 SPINT2 SPIRE1 SPOP SPR SPRED1 SPRY2 SPRY4 SPRYD3 SPTY2D1 SRF SRGAP3 SRI SRP14 SRP68 SRPRA SRPRB SRPX SRSF1 SRSF2 SRSF7 SRXN1 SSH3 SSR1 SSR4 SSRP1 ST13 ST3GAL6 ST6GAL1 STAM STAMBP STARD10 STAT1 STAU1 STC2 STEAP3 STIL STK3 STK38 STMN1 STMN3 STRAP STRN3 STUB1 STX3 SUCLA2 SUGT1 SULT1A2 SUMF2 SUMO3 SUN2 SUN3 SUPT16H SURF1 SURF6 SUSD2 SUV39H1 SUZ12 SVBP SVIL SWAP70 SYNCRIP SYNJ2BP SYPL1 SYT1 SYT15 SYT7 SYTL3 TACC3 TACSTD2 TADA3 TAF10 TAF15 TAF1A TAF1C TAF9B TANC2 TANK TAP1 TATDN3 TAX1BP1 TBC1D14 TBC1D16 TBC1D19 TBC1D20 TBC1D31 TBC1D4 TBCB TBL1X TBL2 TBPL1 TCEA1 TCEA3 TCEAL4 TCEAL8 TCEAL9 TCF20 TCP1 TDP1 TEAD4 TENT2 TENT4B TENT5A TERF2 TERF2IP TESC TESK1 TEX2 TFAM TFAP2C TFB2M TFPI TGFBRAP1 TGIF2 THAP10 THAP12 THOC7 THUMPD1 TIAL1 TIGD5 TIMM23B TIPARP TIPIN TJP3 TKFC TLCD1 TLCD3A TLE5 TM2D1 TM7SF2 TMBIM4 TMBIM6 TMC6 TMED1 TMED3 TMED4 TMED7 TMEM109 TMEM115 TMEM125 TMEM134 TMEM138 TMEM141 TMEM14A TMEM150A TMEM158 TMEM167A TMEM179B TMEM183A TMEM185A TMEM200A TMEM203 TMEM209 TMEM214 TMEM216 TMEM33 TMEM38B TMEM41B TMEM42 TMEM44 TMEM45A TMEM59 TMEM60 TMEM62 TMEM64 TMEM70 TMEM87A TMEM98 TMEM9B TMPO TMSB10 TMTC3 TMX3 TNFRSF10B TNFRSF1A TNFRSF6B TNFSF9 TNNT1 TNPO2 TNS3 TOB1 TOMM40 TOMM5 TOMM7 TOP2A TOPBP1 TOR1A TOR1AIP1 TP53I3 TP53INP1 TPD52 TPD52L1 TPI1 TPK1 TPM1 TPM2 TPM4 TPMT TPX2 TRA2B TRAK2 TRAM1 TRAPPC1 TRAPPC2 TRAPPC4 TRAPPC5 TRIAP1 TRIB3 TRIM2 TRIM25 TRIM4 TRIM41 TRIM5 TRIM6 TRIML2 TRIOBP TRIT1 TRMT112 TRMT5 TRNP1 TRPM4 TRPT1 TSC22D1 TSLIG3A TSPAN13 TSPAN14 TSPAN17 TSPAN3 TSPAN31 TSPAN5 TST TTC1 TTC27 TTF1 TTF2 TTK TTL TUBA1A TUBA1B TUBB TUBB6 TUBGCP5 TUG1 TXNDC12 TXNDC17 TXNDC5 TXNRD2 TYSND1 TYW2 U2AF2 UBA1 UBA5 UBA52 UBAC2 UBAP2L UBB UBE2E3 UBE2J1 UBE2K UBE2L3 UBE2L6 UBE2N UBE2O UBE2V2 UBE2Z UBE3A UBE3C UBIAD1 UBN1 UBQLN1 UBQLN2 UBR5 UBXN1 UBXN2A UCK2 UFC1 UFM1 UGP2 ULBP2 ULK1 UNC119 UNC45A UNC5A UNC93B1 UNK UPF2 UPP1 UPRT UQCR10 UQCRB UQCRQ URM1 UROD UROS USE1 USF1 USO1 USP1 USP10 USP36 USP46 USP48 USP9X USPL1 UST UTP11 UTP4 VAMP7 VAMP8 VARS1 VASH2 VCAN VCL VEZF1 VEZT VGF VIPR1 VKORC1 VMA22 VPS25 VPS26A VPS35 VPS36 VPS37B VPS37D VPS41 VSNL1 WARS1 WASL WBP1 WDR1 WDR12 WDR5 WDR54 WDR70 WDR74 WDR76 WEE1 WIPI1 WLS WSB1 WWP1 XAB2 XPC XPNPEP1 XPO1 XPO4 XPO5 XPR1 XRCC6 XRN2 YAP1 YARS1 YIF1A YIPF3 YME1L1 YOD1 YPEL5 YTHDF1 YWHAB YWHAZ YY1 ZBED2 ZBED4 ZBTB20 ZBTB21 ZBTB24 ZBTB4 ZBTB45 ZBTB5 ZBTB9 ZC3H3 ZC3HAV1 ZCCHC3 ZCCHC9 ZDHHC16 ZDHHC5 ZDHHC6 ZDHHC7 ZFAND6 ZFP36 ZFP90 ZFP91 ZFR ZIC2 ZMAT2 ZMAT3 ZMIZ1 ZMYM6 ZMYND8 ZNF16 ZNF185 ZNF197 ZNF207 ZNF215 ZNF22 ZNF263 ZNF280C ZNF280D ZNF32 ZNF326 ZNF395 ZNF430 ZNF467 ZNF503 ZNF512 ZNF580 ZNF598 ZNF622 ZNF627 ZNF629 ZNF668 ZNF746 ZNF770 ZNF787 ZNF800 ZNF823 ZNHIT1 ZP3 ZRANB2 ZSCAN2 ZSWIM7 ZUP1 ZWILCH ZXDC ZYX
